Paper: PMC11609193 (part 2 of 2)
Gene lists read by software from the paper's tables and supplementary files (Rummagene). Names were converted to human gene symbols, whatever the organism studied; row order is not kept.

Column: Table3.xlsx-Family_3_Compound_Heterozyous-Gene
Genes (1872): A1CF, A2M, A2ML1, AARS2, AASS, ABCA1, ABCA6, ABCA7, ABCC9, ABHD17A, ABHD4, ABI1, ABI3BP, ABLIM1, ABR, ABTB2, ABTB3, ACACA, ACACB, ACADSB, ACLY, ACOT13, ACSL1, ACSL6, ACSS2, ACTN2, ADAM11, ADAM17, ADAM32, ADAMTS8, ADAMTS9, ADAMTSL1, ADAMTSL4, ADD1, ADGRA3, ADGRB1, ADGRV1, ADHFE1, ADORA1, ADORA2A, ADRB1, AFDN, AGAP1, AGAP3, AGAP5, AGAP6, AGBL2, AGBL5, AGFG1, AHNAK, AHNAK2, AHSA1, AICDA, AIFM2, AIRE, AKAP11, AKNAD1, AKR1B15, AKR1C4, AKR1E2, AKR7A2, AKT1S1, AKT2, ALDH3A2, ALDH4A1, ALG13, ALG9, ALK, ALMS1, ALOX15B, ALS2CL, AMMECR1, AMN1, AMY2A, ANAPC1, ANAPC5, ANAPC7, ANGPT1, ANK1, ANK3, ANKLE1, ANKMY2, ANKRD1, ANKRD11, ANKRD17, ANKRD18B, ANKRD26, ANKRD36, ANKRD36C, ANKRD44, ANKRD62, ANKS1B, ANO10, ANO2, ANO3, ANTXR2, AP3S1, AP4M1, AP5Z1, APBB1, APC2, APOA2, APTX, AR, AREG, ARGLU1, ARHGAP1, ARHGAP30, ARHGAP31, ARHGAP32, ARHGAP6, ARHGEF10, ARHGEF17, ARHGEF37, ARHGEF7, ARID1A, ARID3A, ARID3B, ARID4B, ARID5B, ARL10, ARL13B, ARMCX4, ARNT, ARPC3, ARRB1, ARRB2, ARSB, ARSD, AS3MT, ASAP2, ASB16, ASCL5, ASMTL, ASPH, ASPM, ASTE1, ATAD3A, ATAD3C, ATG2B, ATG9A, ATMIN, ATN1, ATP12A, ATP1B2, ATP2A1, ATP2B1, ATP2B3, ATP6V1G3, ATP7A, ATPAF1, ATRN, ATXN1L, ATXN2, ATXN2L, ATXN3, AUTS2, AVL9, AXDND1, AXIN1, BAIAP2, BARD1, BAZ2B, BBX, BCAS3, BCCIP, BCL11B, BDP1, BEST4, BICDL2, BICRA, BLTP1, BMP1, BMP5, BMP7, BMPER, BMS1, BRCA2, BRD10, BRD2, BRD3, BRD4, BRD7, BRD8, BRD9, BRINP1, BRSK1, BRSK2, BRWD3, BTAF1, BTBD7, BTN1A1, BUB1, BZW2, C10orf71, C16orf82, C17orf100, C1QL3, C1QL4, C1orf226, C2CD2, C2CD3, C9orf40, C9orf72, CAAP1, CABIN1, CACHD1, CACNA1A, CACNA1D, CACNA1F, CACNA1G, CACNA1H, CACNA1I, CACNA1S, CACNA2D1, CACNA2D4, CACNG8, CADPS2, CALML5, CAMLG, CAMSAP3, CANT1, CAPN14, CAPS, CAPZA1, CARD10, CARD14, CARM1, CARNS1, CASKIN1, CASQ2, CATSPERT, CAVIN4, CBL, CBR4, CBX4, CC2D1A, CC2D1B, CCAR1, CCDC110, CCDC120, CCDC136, CCDC138, CCDC149, CCDC150, CCDC180, CCDC181, CCDC186, CCDC191, CCDC40, CCDC73, CCDC74A, CCDC74B, CCDC85A, CCIN, CCNC, CCNDBP1, CCNI, CCNK, CCNL1, CCT4, CD163, CD163L1, CD226, CD24, CD4, CD63, CD93, CD99L2, CDC123, CDCP2, CDH2, CDH23, CDH26, CDH5, CDK13, CDK16, CDK17, CDK5RAP1, CDK5RAP2, CDK5RAP3, CDS1, CDYL, CEACAM1, CEACAM20, CELA2B, CELF2, CENPN, CEP120, CEP164, CEP170B, CEP295, CEP89, CES1, CFAP221, CFAP299, CFAP46, CFAP47, CFAP74, CGA, CGB3, CGN, CHAF1A, CHCHD3, CHD1L, CHD2, CHD4, CHD9, CHEK2, CHGB, CHMP7, CHRNA3, CHST15, CILP2, CIRSR, CKAP2, CKB, CLCN4, CLCN5, CLDN14, CLDND2, CLEC17A, CLEC7A, CLN3, CLPP, CLPTM1, CNGB3, CNOT1, CNOT3, CNOT6L, CNPY1, CNTNAP3B, COBL, COG5, COG6, COG7, COL11A1, COL12A1, COL16A1, COL18A1, COL19A1, COL1A1, COL28A1, COL3A1, COL4A5, COL5A3, COL6A1, COL6A5, COL6A6, COMMD10, COP1, COPA, COPB1, COPS3, COQ3, CORIN, CORO1C, COX10, COX7A1, CPE, CPEB3, CPNE2, CREB3L1, CREBBP, CRELD2, CROCC2, CRYBG3, CSDE1, CSF2RA, CSF2RB, CSMD3, CSN1S1, CSNK1D, CSPP1, CST2, CTNNA2, CTNNA3, CTSB, CTSC, CTSL, CUBN, CUL4B, CUX2, CWC22, CXXC1, CYBB, CYC1, CYFIP1, CYP2A13, CYP2A7, CYP2D7, CYP2E1, CYP4A11, CYP4Z1, CYTIP, DAAM2, DAB2IP, DBT, DCAF12L1, DCAF8L2, DCDC1, DCHS2, DCP1B, DCUN1D2, DDHD1, DDX1, DDX11, DDX20, DDX31, DDX3Y, DDX41, DDX51, DDX6, DDX60, DDX60L, DECR2, DEFB132, DENND2C, DENND4A, DENND4B, DEPDC1, DEPP1, DGAT2, DGKB, DGKD, DHRS12, DHRS4L2, DHX36, DHX40, DIAPH1, DICER1, DIDO1, DIS3, DIS3L2, DLEC1, DLGAP3, DLGAP4, DLGAP5, DLL3, DLST, DMD, DMP1, DMRT3, DMXL1, DMXL2, DNAAF1, DNAH14, DNAH2, DNAH5, DNAI4, DNAI7, DNAJA2, DNAJB11, DNAJC13, DNER, DNHD1, DOCK9, DOP1B, DPP8, DPY19L2, DRC10, DRC3, DRC4, DSG1, DTNBP1, DTX2, DUSP19, DUSP22, DUSP29, DVL1, DYNC1LI2, DYRK4, ECEL1, EDAR, EDRF1, EEF2KMT, EFCAB9, EFNA1, EGLN1, EHBP1L1, EHMT1, EIF2AK1, EIF2AK2, EIF2AK3, EIF2B4, EIF2D, EIF3A, EIF3G, EIF4E1B, EIF4G1, EIF4G2, EIF5B, ELL, ELMO3, ELN, EMC2, EMC4, EML1, EML6, EMX2, EN2, ENAH, ENOX1, ENPP4, ENPP6, EP300, EP400, EPB41L1, EPHA4, EPHB6, EPPK1, EPS8, ERBB2, ERCC6, ERG, ERICH2, ERICH3, ESPN, ETFDH, EVC, EVI5, EVL, EYS, F10, F11R, F8, FAAH2, FABP2, FADS6, FAM114A1, FAM120A, FAM120B, FAM149A, FAM163A, FAM178B, FAM186A, FAM20A, FAM20C, FAM216B, FAM3B, FARSB, FASN, FASTKD3, FAT3, FAT4, FBLN7, FBN2, FBN3, FBXL17, FBXL20, FBXL3, FBXL4, FBXL6, FBXO41, FBXO9, FBXW10, FBXW10B, FBXW2, FCAMR, FCGBP, FCHSD2, FCRL6, FGD4, FGF11, FGF12, FGF2, FGFRL1, FH, FHOD3, FIP1L1, FIZ1, FKBP10, FKBP4, FLG, FLNB, FLRT2, FLYWCH1, FLYWCH2, FMN1, FMN2, FMNL1, FMNL3, FNBP4, FOXC1, FOXD4L5, FOXK1, FOXO3B, FRAS1, FREM3, FRMD3, FRMPD2, FRY, FRYL, FRZB, FTCDNL1, FTH1, FTMT, FTO, FXR1, FYB1, GAB2, GABRA4, GABRA5, GABRB2, GAGE2B, GALM, GALNT1, GALNTL5, GALR1, GAMT, GANC, GAPDH, GATA6, GATB, GBP7, GCFC2, GCKR, GCNT2, GDF11, GET4, GFI1, GGH, GGTLC2, GHDC, GIMAP6, GIPC1, GJC2, GJE1, GLI2, GLMN, GLYATL1B, GMPPB, GNA13, GNAL, GNAQ, GNB1, GNL3, GOLGA2, GOLGA6D, GOLGA6L2, GOLGA6L7, GOLGA8S, GOLGA8T, GOLIM4, GPAA1, GPC2, GPC3, GPC4, GPCPD1, GPD2, GPR107, GPR162, GPR37L1, GPR85, GPRC6A, GRAMD2B, GRB10, GRIN2A, GRIN2D, GRIN3B, GRM1, GRM5, GRPR, GRTP1, GSAP, GSDMA, GSDMC, GSPT1, GTF2IRD1, GTF2IRD2, GUCY2D, H2AC13, HACL1, HAL, HAP1, HAUS6, HBP1, HCAR2, HCN2, HCN4, HDAC5, HEATR1, HECA, HELZ2, HEPACAM, HERC2, HES1, HGD, HHLA2, HIVEP2, HIVEP3, HJURP, HK2, HMCN2, HMGXB4, HMX3, HNF4G, HNRNPF, HNRNPK, HOMEZ, HOXC11, HOXD8, HPR, HRC, HRCT1, HSD11B2, HSD17B11, HSD3B7, HSPBAP1, HSPG2, HSPH1, HTR3B, HTR4, HTRA2, HTT, HUNK, HYDIN, IARS2, ICA1, IFFO2, IFI27L1, IFI44, IFI6, IFNG, IFRD1, IFT172, IGF2, IGFN1, IGSF9, IKBKB, IL20RA, IL23R, IL6ST, ILF3, INHBB, INO80, INO80C, INSIG2, INTS4, INTS7, IPO5, IQCH, IRF2, IRF2BP1, IRF2BPL, IRF3, IRF4, IRX3, ISLR, ISYNA1, ITGA2, ITGA5, ITGB1BP1, ITGB4, ITGB6, ITPR1, ITPR3, ITPRIPL1, IZUMO4, JAK3, KALRN, KARS1, KAT8, KATNAL1, KCNA10, KCNC1, KCNH1, KCNH8, KCNK15, KCNN1, KCNN3, KCNU1, KCTD1, KCTD20, KDM5A, KDM5C, KDM5D, KDM6B, KIAA0040, KIAA1328, KIAA1549L, KIDINS220, KIF15, KIF18A, KIF19, KIF1A, KIF1B, KIF23, KIF27, KIF4B, KIF5C, KIRREL1, KL, KLF10, KLF18, KLF7, KLHL11, KLHL14, KLHL17, KLHL2, KLHL25, KLHL3, KLHL6, KLRG2, KMT2C, KMT2D, KMT2E, KMT5A, KNTC1, KPNA5, KRABD3, KRCC1, KRR1, KRT10, KRT16, KRT26, KRT27, KRT6B, KRT7, KRT8, KRTAP10-10, KRTAP10-11, KRTAP10-4, KRTAP10-5, KRTAP10-6, KRTAP13-1, KRTAP4-1, KRTAP4-7, KRTAP4-8, KRTAP5-1, KRTAP5-11, KRTAP5-4, KRTAP5-7, KTN1, KY, L1TD1, L2HGDH, LAIR1, LAMA5, LAMB1, LBR, LCMT2, LDB1, LENG1, LGALS8, LGI2, LGR4, LGSN, LHX2, LILRB1, LILRB2, LILRB3, LILRB4, LILRB5, LIMCH1, LIMD1, LLGL1, LMBR1, LMBRD2, LMNTD2, LMO7, LMTK1, LMTK2, LMTK3, LORICRIN, LPA, LPO, LRCH2, LRFN1, LRIG3, LRIT1, LRP10, LRP1B, LRP2, LRP5, LRRC27, LRRC32, LRRC34, LRRC37A3, LRRC71, LRRCC1, LRRK1, LSM12, LSS, LTBP2, LTBP3, LTK, LUC7L, LYST, MAB21L3, MACROD2, MADCAM1, MAEA, MAF, MAF1, MAGI1, MAK, MAML2, MAML3, MAN2A2, MAN2B2, MANBA, MAP1A, MAP2K2, MAP3K10, MAP3K11, MAP3K15, MAP3K21, MAP3K4, MAP3K7, MAP3K9, MAP4K5, MAP9, MAPK13, MAPKAPK2, MAPT, MAST2, MAST3, MAST4, MBD3, MBLAC2, MBTPS1, MBTPS2, MCF2L, MCHR1, MCTP2, MDH1B, MDK, MDN1, ME1, ME3, MED15, MEF2A, MEGF11, MEIS1, MEOX2, MESP2, METTL16, METTL23, METTL24, MEX3B, MEX3C, MFGE8, MFHAS1, MFN1, MGAM, MGAM2, MGAT5B, MICAL2, MIER2, MIGA2, MINDY2, MIS18BP1, MISP, MIX23, MKI67, MLLT1, MMEL1, MMP15, MMP16, MMP20, MMP8, MORC3, MOS, MOV10L1, MPDZ, MPP1, MPP3, MPRIP, MRC1, MRGPRD, MRI1, MROH2A, MRPL28, MRPL9, MRS2, MS4A14, MSH2, MSMO1, MSR1, MST1, MTCL1, MTCL3, MTFR1L, MTG1, MTNR1A, MTREX, MTRFR, MTSS1, MUC12, MUC15, MUC17, MUC19, MUC2, MUC20, MUC5AC, MUC7, MXRA8, MYBPHL, MYCBP2, MYCN, MYH14, MYH2, MYH4, MYH6, MYLK, MYO10, MYO15A, MYO15B, MYO19, MYO1D, MYO1F, MYO3B, MYO5B, MYO7A, MYO7B, MYO9B, MYOM3, MYOT, MYOZ3, MYPN, MYRF, MZT2A, NAF1, NARS2, NBPF10, NBPF9, NCAM1, NCAM2, NCAPG2, NCAPH, NCLN, NCOA6, NCOR2, NDC1, NDC80, NDOR1, NDRG4, NDUFS1, NEB, NECTIN1, NECTIN2, NEDD1, NEIL1, NEK11, NELL1, NEURL4, NEXN, NFX1, NHERF2, NHSL1, NHSL2, NKX2-5, NLGN4Y, NLRP5, NLRP9, NMD3, NME9, NMUR2, NNT, NOC2L, NOC3L, NOL9, NOS1, NOTCH1, NOTCH2NLC, NOTCH4, NPC1, NPIPB15, NPM1, NR2C1, NR2E1, NR5A2, NRAP, NRDE2, NRG2, NRG3, NRXN2, NSD2, NSMF, NT5DC1, NUAK1, NUCB1, NUDT10, NUDT12, NUDT22, NUP188, NUP85, NUP88, NUP93, NUP98, NUSAP1, NUTM2A, NUTM2B, NUTM2D, NXNL1, NXPE1, NYAP2, OBSCN, OBSL1, OC90, OGA, OGDHL, OGFOD2, OGFR, OGG1, OGN, ONECUT3, OPLAH, OPN4, OR10H1, OR11H12, OR13C2, OR13C5, OR13D1, OR1E1, OR1F1, OR2A5, OR2A7, OR2AG2, OR4C3, OR4N2, OR52J3, OR52K1, OR56B1, OR5J2, OR6P1, OR7D2, OR7E24, OR8B2, ORC4, OSBPL8, OTOF, OTOG, OTOGL, OTOP1, OXCT1, OXCT2, P2RX1, P3H4, PABPC1, PABPC3, PAK5, PALD1, PALLD, PALM2AKAP2, PALS1, PAN3, PAOX, PAPOLA, PAPSS2, PARD3, PARP1, PARP8, PATL1, PAWR, PAX2, PAX6, PBLD, PCBP2, PCDH10, PCDH11Y, PCDHB15, PCDHB4, PCDHGA12, PCGF2, PCLO, PCM1, PCNX1, PCSK5, PDE1A, PDE1C, PDE4D, PDE4DIP, PDIA5, PDPN, PDS5A, PDZD4, PDZD7, PEX5L, PEX7, PFKL, PGAP6, PHACTR4, PHC1, PHF3, PHF8, PHKB, PHLDB1, PHLPP1, PI15, PI4KA, PIANP, PIBF1, PICK1, PIEZO1, PIEZO2, PIGN, PITPNC1, PITPNM2, PITX2, PJA1, PKD1, PKD1L1, PKD1L2, PKDREJ, PKHD1L1, PKN1, PKN2, PKP3, PKP4, PLCB4, PLCG2, PLCL2, PLCZ1, PLD4, PLEC, PLEKHB2, PLEKHG3, PLEKHG4B, PLEKHH2, PLEKHM2, PLEKHN1, PLEKHS1, PLIN4, PLPP6, PLPPR5, PLXNA1, PLXNA3, PLXNA4, PLXNB3, PMS2, PNLIPRP3, PNPLA6, PNPLA7, PNPT1, PODXL, POGLUT3, POGZ, POLR3A, POT1, POTEE, POTEF, POTEG, POTEI, POTEJ, POU2F2, POU3F3, POU5F1B, PPARGC1A, PPEF1, PPFIA2, PPFIA3, PPFIA4, PPHLN1, PPIG, PPM1E, PPP1R13L, PPP1R16A, PPP1R2, PPP1R2B, PPP1R3A, PPP4C, PRB1, PRB3, PRB4, PRDM16, PRDM2, PRDM9, PRIM2, PRKCQ, PRKCSH, PRKCZ, PRKD2, PRKDC, PRKRA, PRMT2, PROM1, PROSER1, PRR12, PRR16, PRR23A, PRR36, PRRC2B, PRTG, PRUNE2, PSMC1, PSMD13, PSMD14, PSMD5, PSMG4, PSPC1, PTAR1, PTGR1, PTGR3, PTPN6, PTPN9, PTPRB, PTPRD, PUDP, PXDN, PYROXD1, QPCT, R3HDM2, RAB41, RAD21, RAD54B, RAD9A, RADIL, RALGAPA1, RALGAPB, RANBP10, RANBP2, RAPGEF5, RARS2, RASGEF1A, RASGRP1, RB1CC1, RBBP6, RBL1, RBM22, RBM26, RBM33, RBMS1, RBMX, RC3H2, RCBTB1, RD3, RDX, REDIC1, REEP2, RELCH, RELN, REV3L, REXO1, RFPL3, RGS1, RHPN1, RHPN2, RIC1, RIF1, RILPL1, RIPK2, RNASEH1, RNF144A, RNF144B, RNF207, RNF43, ROBO3, ROS1, RP1L1, RPF1, RPL14, RPL36, RPN2, RPRD1A, RPRD1B, RPS6KC1, RSF1, RSPH6A, RSU1, RTBDN, RTF1, RTKN2, RTTN, RUFY2, RUFY3, RUNX2, RUSC1, RWDD3, RYR1, RYR2, RYR3, SACK1D, SACM1L, SAMD9, SARS2, SASH1, SAT2, SAXO6, SBNO2, SCAF1, SCAF11, SCAI, SCARB1, SCARF1, SCML4, SCN10A, SCN1A, SCPEP1, SCUBE2, SDE2, SEC14L1, SEC16A, SEC23IP, SEC24A, SEC31A, SEC63, SECISBP2L, SEH1L, SEL1L3, SELENOI, SELENOO, SELENOW, SELPLG, SEMA6D, SENP1, SENP7, SEPTIN6, SERPINB3, SERPING1, SERPINH1, SET, SETBP1, SETD1B, SETD2, SETD5, SETDB1, SETX, SFSWAP, SFT2D2, SGCD, SGK1, SGK2, SGMS1, SGSM3, SH2B1, SH3BGRL3, SH3BP2, SH3BP5, SH3TC1, SH3TC2, SHANK1, SHANK3, SHH, SIGLEC1, SIGLEC11, SIGLEC12, SIPA1L1, SIRT1, SIRT3, SKAP2, SKIC3, SKOR2, SLAIN2, SLBP, SLC12A2, SLC12A9, SLC16A1, SLC17A5, SLC17A6, SLC19A1, SLC1A1, SLC24A1, SLC25A1, SLC25A48, SLC25A51, SLC27A3, SLC28A1, SLC2A12, SLC30A5, SLC34A2, SLC35B1, SLC35E1, SLC35G4, SLC35G5, SLC37A3, SLC38A10, SLC38A12, SLC38A9, SLC39A11, SLC39A4, SLC41A2, SLC45A1, SLC4A1, SLC4A2, SLC52A3, SLC5A3, SLC5A8, SLC8A3, SLC9A8, SLC9C1, SLC9D1, SLCO1B1, SLCO4C1, SLIT1, SLMAP, SLU7, SMARCA5, SMC2, SMC3, SMC6, SMG7, SMKR1, SMPD1, SMPD4, SMURF2, SNAPC4, SNAPC5, SNIP1, SNPH, SNTB1, SNX19, SNX25, SNX4, SORBS1, SORCS2, SORCS3, SORD, SOX8, SOX9, SPAG9, SPARCL1, SPAST, SPATA21, SPATA31C1, SPATA31C2, SPATS2L, SPC24, SPDYE16, SPDYE18, SPDYE5, SPEN, SPG7, SPICE1, SPMAP2, SPNS1, SPNS2, SPO11, SPON1, SPRED3, SPTA1, SPTBN5, SPTLC2, SPTY2D1, SREK1IP1, SRP19, SRPRA, SRRD, SRRM1, SRSF1, SSX5, ST3GAL6, ST8SIA6, STAG2, STAG3, STAM2, STAT6, STAU1, STAU2, STK32C, STK36, STON2, STRC, STT3A, SUB1, SUCLG1, SUCLG2, SUGP2, SULT1A1, SUN3, SUPT16H, SUSD2, SUZ12, SVEP1, SWSAP1, SYCP3, SYDE1, SYDE2, SYN2, SYNE1, SYNGAP1, SYNM, SYT2, TAF3, TAF4B, TANC1, TAOK3, TAPBPL, TAPT1, TAS2R41, TASP1, TBC1D1, TBC1D10A, TBC1D17, TBC1D2B, TBCD, TBCE, TBK1, TBP, TBPL2, TBX19, TBX20, TCAF2, TCEA2, TCF7L1, TCF7L2, TCHH, TCL1A, TCTN3, TDG, TEAD2, TEC, TEKTIP1, TENM1, TENM2, TEP1, TET1, TET3, TEX11, TEX13C, TF, TFAP2D, TFDP1, TFRC, TG, TGFBI, TGM1, TGM3, THAP12, TIA1, TIGD5, TIMM44, TIPIN, TJP1, TLE2, TLE5, TLR4, TMED2, TMEM128, TMEM129, TMEM145, TMEM150C, TMEM167A, TMEM200C, TMEM201, TMEM225, TMEM229A, TMEM235, TMEM239, TMEM270, TMEM97, TMIE, TMPRSS6, TMTC3, TNFAIP8, TNFRSF11A, TNIK, TNKS, TNNI1, TNRC18, TNRC6B, TNRC6C, TNS1, TOM1, TONSL, TOP1MT, TOP2A, TOP6BL, TOX, TPK1, TPMT, TPP1, TPP2, TPSD1, TPSG1, TPTE, TPTE2, TRAK1, TRAPPC11, TRAPPC8, TRDMT1, TRDN, TRHDE, TRIM33, TRIM49, TRIM61, TRIM64, TRIM73, TRIO, TRIP10, TRIP11, TRPC4, TRPC5OS, TRPM2, TRPM3, TRPM5, TSKU, TSPAN8, TSPYL4, TSTD1, TTC21A, TTC3, TTC7A, TTC9B, TTLL11, TTLL5, TTLL7, TTN, TTPAL, TTYH1, TUB, TUBA3D, TUBA4A, TUBB, TUBB4B, TUBGCP2, TUBGCP3, TUT4, TXNDC16, TXNDC2, TXNRD2, TYRO3, U2SURP, UACA, UBE2G2, UBE3B, UBN1, UBR2, UBR3, UBR4, UBR5, UBXN11, UCHL5, UCKL1, UGT1A6, UGT2B11, UGT2B4, UGT3A2, ULK2, UMAD1, UMODL1, UNC79, UNC80, UNK, UPK3BL1, UPP2, URB2, URI1, USH2A, USP15, USP17L2, USP19, USP2, USP20, USP22, USP24, USP29, USP5, USP53, USP54, USP6, USP7, USP9Y, UTP15, UTY, VARS2, VAX1, VCX, VEGFC, VEPH1, VEZF1, VIL1, VPS13A, VPS13D, VPS26A, VPS53, VPS54, VPS8, VRK3, VSIG2, VSX1, VWA5A, VWA8, VWF, WAS, WASHC1, WASHC2A, WBP11, WBP4, WDFY1, WDFY4, WDR33, WDR64, WDR72, WDR87, WDR90, WDR97, WDSUB1, WFIKKN2, WIPF1, WIPF2, WIPF3, WNK1, WNK4, WRNIP1, WWOX, XAGE3, XPNPEP3, YBX1, YEATS2, YTHDC2, YTHDF1, YTHDF3, YWHAQ, ZAN, ZBTB11, ZBTB14, ZBTB20, ZBTB5, ZC3H14, ZC3H15, ZC3H4, ZFC3H1, ZFHX3, ZFP64, ZFTA, ZFTRAF1, ZFYVE1, ZFYVE9, ZGRF1, ZIC2, ZIC5, ZMAT1, ZMIZ2, ZMYM3, ZMYND15, ZNF174, ZNF18, ZNF182, ZNF202, ZNF280A, ZNF280C, ZNF281, ZNF300, ZNF302, ZNF320, ZNF335, ZNF358, ZNF384, ZNF407, ZNF462, ZNF468, ZNF469, ZNF484, ZNF497, ZNF503, ZNF516, ZNF526, ZNF534, ZNF557, ZNF575, ZNF592, ZNF609, ZNF614, ZNF628, ZNF680, ZNF689, ZNF69, ZNF705G, ZNF727, ZNF76, ZNF77, ZNF778, ZNF823, ZNF837, ZNF850, ZNF880, ZNHIT3, ZP2, ZXDB, ZZZ3
